Paper: PMC5345195
Source: Rummagene, which extracts columns of genes from supplementary tables. Genes are given as human symbols even where the study used another organism, and not in the table's order.

Column: 40478_2017_421_MOESM14_ESM.xlsx-WIKI-Unnamed_6
Genes (13): ATG12, ATP5F1E, CARTPT, ECH1, H2AX, MTRR, PPP2R3C, PSMD6, RACGAP1, RNMT, SDHC, STUB1, TMSB4X

Column: 40478_2017_421_MOESM14_ESM.xlsx-CORUM-Unnamed_6
Genes (13): ATG12, BLOC1S1, H2AX, HSPA1B, MED11, MRPL28, MTX1, PSMD6, PSMG2, RACGAP1, SDHC, TMSB4X, YEATS4

Column: 40478_2017_421_MOESM14_ESM.xlsx-GO_CC-Unnamed_6
Genes (23): ATG12, ATP5F1E, BET1L, BLOC1S1, CARTPT, ECH1, H2AX, M6PR, MED11, MRPL28, MRPS24, MTX1, PSMD6, RACGAP1, RNMT, RTN2, SDHC, SLC26A4, SPG21, STUB1, TMSB4X, TPGS1, YEATS4

Column: 40478_2017_421_MOESM14_ESM.xlsx-GO_MF-Unnamed_6
Genes (24): ALKBH7, APRT, ATP5F1E, BET1L, H2AX, M6PR, MED11, MTRR, NUDT2, PHOSPHO2, PPP2R3C, RACGAP1, RENBP, RGCC, RNMT, SCAND1, SDHC, SLC26A4, STUB1, TMSB4X, TPGS1, TRIAP1, TST, YEATS4

Column: 40478_2017_421_MOESM18_ESM.xlsx-WIKI-Unnamed_6
Genes (5): CEACAM1, FCER1A, IL9, MMP10, NPR1

Column: 40478_2017_421_MOESM18_ESM.xlsx-GEO_KINASE_PERT-Unnamed_6; 40478_2017_421_MOESM18_ESM.xlsx-GO_BP-Unnamed_6
Genes (9): BRIP1, CEACAM1, FCER1A, IL9, KRT15, MMP10, MUC13, NPR1, SLC17A3

Column: 40478_2017_421_MOESM18_ESM.xlsx-GO_CC-Unnamed_6
Genes (7): BRIP1, FCER1A, KRT15, MMP10, MUC13, NPR1, SLC17A3

Column: 40478_2017_421_MOESM18_ESM.xlsx-GO_MF-Unnamed_6
Genes (7): BRIP1, FCER1A, IL9, KRT15, MMP10, NPR1, SLC17A3

Column: 40478_2017_421_MOESM12_ESM.xlsx-CORUM-Unnamed_6
Genes (40): AKAP12, APEX1, AR, CBFB, CCT8, CD63, CDK2, CLDN1, COG7, CUL4B, DDX42, EPHB2, EPS8, FANCF, FRG1, GJB6, GNAS, GNB3, ITGA3, KIN, MPDZ, MRPS15, MTA3, NASP, PALS1, PARD6A, PLXNA3, PRLR, PSMD7, RPS24, SAP30, SPP1, SRI, SUV39H1, TERF2IP, TUBA1B, TUBB2B, VAMP1, VBP1, VTN

Column: 40478_2017_421_MOESM16_ESM.xlsx-KEGG-Unnamed_6
Genes (8): AHCY, DNAH6, IRAK4, PNP, PRMT1, RPS7, TAF7, ZIC3

Column: 40478_2017_421_MOESM16_ESM.xlsx-REACTOME-Unnamed_6
Genes (14): ADAMTS4, AHCY, CCP110, DYNLRB2, IRAK4, PNP, PRMT1, RARRES2, RGS22, RPS7, SH3D19, SLN, SPINT2, ZIC3

Column: 40478_2017_421_MOESM16_ESM.xlsx-GO_BP-Unnamed_6
Genes (28): ADAMTS4, ADGB, AHCY, BRIX1, CCP110, CDHR3, CLIC6, DNAH6, EBF3, ENO4, FOXJ1, HYDIN, IRAK4, KCTD13, OTX2, PNP, PPP1R36, PRMT1, RARRES2, RGS22, RPS7, SH3D19, SLN, SPATA18, SPEF2, SPINT2, TAF7, ZIC3

Column: 40478_2017_421_MOESM16_ESM.xlsx-GO_CC-Unnamed_6
Genes (14): ADAMTS4, CCP110, CLIC6, DNAH6, ENKUR, EPB41L4A, IRAK4, KCTD13, OTX2, RPS7, SLN, SPATA18, SPEF2, TAF7

Column: 40478_2017_421_MOESM16_ESM.xlsx-GO_MF-Unnamed_6
Genes (21): ADAMTS4, ADGB, AHCY, CDHR3, CLIC6, DNAH6, ENKUR, ENO4, IRAK4, KCTD13, MIA, OTX2, PNP, PPP1R36, PRMT1, RGS22, RPS7, SH3D19, SLN, SPINT2, TAF7

Column: 40478_2017_421_MOESM16_ESM.xlsx-MOUSEGENEATLAS-Unnamed_6
Genes (15): ADAMTS4, CCDC146, CLIC6, EBF3, HYDIN, IRAK4, KCTD13, PNP, RARRES2, SH3D19, SLN, SPEF2, SPINT2, TAF7, TMEM212

Column: 40478_2017_421_MOESM15_ESM.xlsx-GO_BP-Unnamed_6
Genes (12): ATP8B4, CHTF18, COL10A1, CORT, FOXN1, HAND2, KLF11, OTOG, POU4F2, SCNN1G, SERPINA5, SLC6A2

Column: 40478_2017_421_MOESM15_ESM.xlsx-GO_CC-Unnamed_6
Genes (8): ATP8B4, COL10A1, HAND2, OTOG, SCNN1G, SERPINA5, SLC25A41, SLC6A2

Column: 40478_2017_421_MOESM15_ESM.xlsx-GO_MF-Unnamed_6
Genes (9): ATP8B4, CD101, CORT, HAND2, OTOG, POU4F2, SCNN1G, SERPINA5, SLC6A2

Column: 40478_2017_421_MOESM15_ESM.xlsx-PFAM-Unnamed_6
Genes (6): CHTF18, COL10A1, FOXN1, HAND2, KLF11, POU4F2

Column: 40478_2017_421_MOESM17_ESM.xlsx-KEGG-Unnamed_6
Genes (11): ACTA2, CD3E, CFH, CP, FN1, FZD7, KCNK5, KLF3, LY96, STAT4, THBS1

Column: 40478_2017_421_MOESM17_ESM.xlsx-WIKI-Unnamed_6
Genes (10): ACTA2, CD3E, DAP, FN1, FOXC1, FZD7, LY96, RHOJ, STAT4, THBS1

Column: 40478_2017_421_MOESM17_ESM.xlsx-REACTOME-Unnamed_6
Genes (18): ACTA2, CD3E, CFH, COLEC12, CP, DPP4, ELN, FN1, FZD7, IGFBP2, IGFBP7, KCNK5, LY96, NID1, OMD, RHOJ, SERPIND1, THBS1

Column: 40478_2017_421_MOESM17_ESM.xlsx-NCI-Unnamed_6
Genes (7): ACTA2, CD3E, CP, DCN, FN1, FZD7, STAT4

Column: 40478_2017_421_MOESM17_ESM.xlsx-CORUM-Unnamed_6
Genes (5): ACTA2, CD3E, FN1, SERPIND1, THBS1

Column: 40478_2017_421_MOESM17_ESM.xlsx-PFAM-Unnamed_6
Genes (12): CFH, COLEC12, FN1, FOXC1, FZD7, IGFBP2, IGFBP7, KCNK5, KLF3, NID1, STAT4, THBS1

Column: 40478_2017_421_MOESM17_ESM.xlsx-HMDB_metabolites-Unnamed_6
Genes (7): COLEC12, CP, DPP4, ELN, FN1, OMD, RHOJ

Column: 40478_2017_421_MOESM20_ESM.xlsx-PPI_HUB-Transcription_Factor_PPIs
Genes (8): CREB1, FYN, GSK3B, HTT, MAP3K3, PRKCD, PRKG1, SRC

Column: 40478_2017_421_MOESM20_ESM.xlsx-GO_BP-Unnamed_6
Genes (7): APOL6, KRT25, SGK2, SLC19A3, SPDL1, TRPC6, ZSCAN2

Column: 40478_2017_421_MOESM20_ESM.xlsx-GO_CC-Unnamed_6
Genes (7): APOL6, FSIP2, KRT25, SPDL1, TMEM168, TMTC2, TRPC6

Column: 40478_2017_421_MOESM19_ESM.xlsx-KEGG-Unnamed_6
Genes (5): B3GALT6, CTNNBIP1, EIF4A1, MC3R, RPL5

Column: 40478_2017_421_MOESM19_ESM.xlsx-REACTOME-Unnamed_6
Genes (9): ARL1, B3GALT6, CTNNBIP1, EIF4A1, EP400, ETFB, MC3R, RPL5, TOMM22

Column: 40478_2017_421_MOESM19_ESM.xlsx-PPI_HUB-Transcription_Factor_PPIs
Genes (55): ABCC8, ADH1A, APC, CD40LG, CDK1, CRK, CSNK1E, CSNK2A1, CTNNB1, DLG4, DNAJC2, ESR1, FOS, GABARAP, GABARAPL1, GABARAPL2, GRB2, GSTK1, H2AX, HNRNPK, HSP90AB1, IKBKE, KAT5, MAP1LC3A, MAP3K14, MAPK13, MAPK14, MDM2, MED19, MEPCE, MYC, NCK1, PDCD11, PEX2, PHLDA3, PLCG1, PMP2, PPP2R1A, PTP4A3, RO60, RPL5, RPN1, RUVBL1, RUVBL2, SHC1, SLC2A4, SNCA, SRRM2, TAF1, TP53, TRIM21, XPO1, YWHAB, YWHAG, YWHAZ

Column: 40478_2017_421_MOESM19_ESM.xlsx-GEO_KINASE_PERT-Unnamed_6
Genes (15): ARL1, B3GALT6, CTNNBIP1, EIF4A1, EP400, ETFB, MC3R, PET100, RPL5, SNX7, STAC, SWSAP1, TMEM141, TMEM256, TOMM22

Column: 40478_2017_421_MOESM19_ESM.xlsx-GO_BP-Unnamed_6
Genes (11): ARL1, B3GALT6, CTNNBIP1, EIF4A1, EP400, ETFB, MC3R, RPL5, STAC, SWSAP1, TOMM22

Column: 40478_2017_421_MOESM19_ESM.xlsx-GO_CC-Unnamed_6
Genes (11): ARL1, B3GALT6, CTNNBIP1, EIF4A1, EP400, ETFB, MC3R, RPL5, SWSAP1, THAP6, TOMM22

Column: 40478_2017_421_MOESM19_ESM.xlsx-GO_MF-Unnamed_6
Genes (11): ARL1, B3GALT6, CTNNBIP1, EIF4A1, EP400, ETFB, MC3R, RPL5, SNX7, SWSAP1, TOMM22

Column: 40478_2017_421_MOESM19_ESM.xlsx-PFAM-Unnamed_6
Genes (5): EIF4A1, EP400, SNX7, STAC, THAP6
